Gene lists read by software from the paper's tables and supplementary files (Rummagene). Names were converted to human gene symbols, whatever the organism studied; row order is not kept.

Genes (2086): A1BG, AACS, AAK1, ABCA1, ABCA5, ABCB6, ABCC1, ABCC4, ABCG1, ABHD14A, ABHD15, ABHD17B, ABHD4, ABRAXAS1, ACO1, ACOT4, ACOT7, ACOT9, ACSL1, ACSL5, ACSS1, ACSS2, ACTA2, ACTG2, ACTN1, ACTR3, ACTRT3, ADAM19, ADAM21, ADAM22, ADAMTS3, ADAMTSL5, ADAR, ADARB1, ADD2, ADORA2A, ADORA2B, ADRB2, ADTRP, AEN, AFF1, AFF3, AFG2A, AGAP2, AGBL2, AGO4, AHCYL2, AHI1, AHNAK, AHR, AHRR, AHSP, AIM2, AK4, AK9, AKR1C3, AKTIP, ALDH3A2, ALDOC, ALOX5, ALPK1, ALS2, AMOTL1, AMOTL2, AMPD2, AMY2B, ANKFY1, ANKH, ANKMY2, ANKRD13D, ANKRD28, ANKRD33B, ANKRD35, ANKRD39, ANKZF1, ANTXR2, ANXA1, ANXA2, ANXA2R, ANXA3, ANXA4, AOAH, AOPEP, AP1AR, APBB1, APBB1IP, APOBEC3B, APOBEC3G, APOBEC3H, APOL1, APOL2, APOL3, APOL4, APOL6, APOO, AQP3, AQP9, ARAP2, ARG2, ARHGAP11A, ARHGAP12, ARHGAP21, ARHGAP25, ARHGDIB, ARHGEF11, ARHGEF18, ARHGEF3, ARHGEF39, ARHGEF6, ARHGEF7, ARID5A, ARID5B, ARK2N, ARL3, ARL5B, ARL6IP5, ARNT, ARRB1, ARRDC2, ARRDC3, ART3, ASCC3, ASPHD2, ASRGL1, ASXL2, ATF3, ATG14, ATG9A, ATG9B, ATM, ATOSB, ATP10A, ATP12A, ATP1B1, ATP2A3, ATP2B4, ATP6V0A4, ATP6V0E2, ATP8B1, ATP8B4, ATP9B, ATXN1, ATXN7, ATXN7L1, AXIN2, AXL, AZI2, B3GALNT1, B3GALT2, B3GNT2, B3GNT5, B4GALT4, BAD, BAG1, BAIAP2L1, BAK1, BAMBI, BATF, BATF3, BAZ1A, BBC3, BBS12, BCAS4, BCAT1, BCL11B, BCL2, BCL2L1, BCL2L11, BCL2L14, BCL3, BCL9L, BCR, BEX3, BHLHE40, BID, BIRC3, BLMH, BLVRA, BLZF1, BMAL2, BMERB1, BMF, BNIP3, BPGM, BPNT1, BRCA2, BRI3, BRIP1, BRMS1L, BSPRY, BST2, BTG1, BTLA, BUB1, C12orf75, C16orf54, C17orf67, C1GALT1, C1orf115, C1orf162, C2orf66, C2orf68, C3AR1, C4BPB, C4orf33, C4orf46, C5orf34, CA2, CA5B, CA6, CABLES1, CACNA1I, CALCOCO2, CALHM2, CALM1, CALM3, CAMK1, CAPG, CAPN1, CAPN12, CAPN2, CARD11, CARD16, CARD19, CARHSP1, CASP1, CASP10, CASP3, CASP4, CASP6, CASP7, CAST, CASTOR1, CAV1, CBL, CBLN3, CBR3, CBX4, CBX7, CCDC107, CCDC112, CCDC134, CCDC136, CCDC167, CCDC191, CCDC28B, CCDC50, CCDC57, CCDC77, CCDC85B, CCDC88C, CCL17, CCL22, CCL3, CCL3L3, CCL4, CCL4L1, CCL4L2, CCM2, CCNA1, CCND1, CCND3, CCNE2, CCNG2, CCNI, CCNI2, CCNL1, CCR1, CCR4, CCR6, CCR7, CCR8, CCZ1, CD109, CD160, CD164, CD180, CD1C, CD200R1, CD226, CD27, CD274, CD276, CD2AP, CD300A, CD38, CD3D, CD3G, CD4, CD47, CD48, CD5, CD52, CD58, CD68, CD69, CD7, CD74, CD79B, CD80, CD82, CD83, CD84, CD9, CDC14B, CDC20, CDC25B, CDC6, CDC7, CDC73, CDCA7L, CDCP1, CDH1, CDH3, CDK14, CDK2AP2, CDK5R1, CDKL1, CDKN1A, CDKN1B, CDKN2D, CEACAM1, CEBPE, CENPI, CENPK, CEP112, CEP15, CEP170, CEP19, CEP250, CEP55, CEP68, CEP70, CEP97, CERK, CFAP44, CFL2, CFLAR, CGAS, CH25H, CHD4, CHEK1, CHI3L2, CHKA, CHML, CHMP4B, CHMP5, CHMP7, CHRM3, CHRNA6, CHST11, CHST12, CHST2, CHST5, CHSY1, CHURC1-FNTB, CIART, CIB2, CIBAR1, CILK1, CIMAP1B, CIMAP3, CISD3, CISH, CKAP4, CKLF, CLDN12, CLDND1, CLEC11A, CLEC2B, CLIC1, CLMB, CLPP, CLSPN, CLU, CMPK2, CMTM6, CMTM8, CMTR1, CNDP2, CNN2, CNN3, CNP, CNPY4, COCH, COL6A3, COLQ, COPZ2, CORO1B, COTL1, COX15, COXFA4L3, CPA5, CPEB4, CPNE7, CPPED1, CPT1B, CR2, CREBBP, CREBRF, CREM, CRIP1, CRTAM, CRY1, CRYZ, CSE1L, CSF1, CSF2, CSGALNACT1, CSRNP1, CSTF2T, CTBS, CTC1, CTDSP1, CTDSP2, CTHRC1, CTNNA1, CTNNAL1, CTPS1, CTSA, CTSD, CTSF, CTSH, CTSL, CTSO, CTSS, CXCL10, CXCL11, CXCL13, CXCL8, CXCL9, CXCR3, CXCR6, CYB5R5, CYBC1, CYLD, CYP1A1, CYP1B1, CYP2J2, CYREN, CYRIA, CYSLTR1, CYSLTR2, CYTH4, CYTIP, DACT1, DAGLB, DAPP1, DBNDD2, DBP, DCAF4, DCBLD1, DCK, DCLRE1C, DDAH2, DDIT3, DDIT4, DDX39B, DDX3X, DDX4, DDX60, DDX60L, DEGS1, DENND11, DEPDC7, DEPP1, DERL1, DERL3, DEXI, DGCR6, DGKH, DGKZ, DGLUCY, DHRS1, DHRS13, DHRS3, DHRS4L2, DHX57, DHX58, DIP2A, DIRAS3, DISC1, DMD, DMXL2, DNA2, DNAH12, DNAJA1, DNAJB2, DNAJB5, DNAJC1, DNAJC18, DNAJC5B, DNASE1L1, DNPEP, DNPH1, DNTT, DOCK10, DOCK11, DOCK3, DOK2, DOK5, DOK6, DPAGT1, DPEP2, DPH1, DPM2, DPP4, DPYD, DPYSL2, DRAP1, DRC2, DRC4, DSC1, DSE, DTL, DTNBP1, DTX3L, DUSP1, DUSP10, DUSP2, DUSP22, DUSP4, DUSP5, DUSP6, DUSP7, DYNLT1, DYRK3, DZIP3, EBI3, ECE1, ECRG4, EDAR, EDN1, EDNRB, EEIG1, EFCAB7, EFNA1, EFR3A, EHD1, EHD4, EHMT2, EID3, EIF2AK2, EIF2AK3, EIF2S2, ELAPOR1, ELF1, ELF4, ELMO2, ELOVL5, ELOVL6, EMILIN2, EMP1, EMP3, ENDOD1, ENPEP, ENPP2, ENSA, ENTPD5, EPAS1, EPB41, EPB41L5, EPHA1, EPHA4, EPHB6, EPHX2, EPSTI1, ERAP2, ERCC6, ERGIC1, ERMP1, ERN1, ERRFI1, ERVFRD-1, ESPL1, ESYT1, ETHE1, ETS2, ETV6, ETV7, EVI2A, EVI2B, EXO1, EXOC3, EXOC6, F2RL1, F5, FADS1, FAHD2B, FAM110A, FAM13A, FAM13B, FAM169A, FAM177B, FAM184A, FAM193B, FAM217B, FAM241A, FAM81A, FAM89A, FAM8A1, FANCL, FAR1, FAR2, FARSB, FAS, FASLG, FBP1, FBXL16, FBXO15, FBXO24, FBXO30, FBXO32, FBXO34, FBXO6, FBXW8, FCGBP, FCGRT, FCHSD2, FEM1A, FEM1C, FERRY3, FES, FGF2, FGFBP2, FHL1, FHL2, FHOD1, FIGNL1, FILIP1L, FKBP11, FKBP5, FLI1, FLII, FLNA, FLNB, FLOT1, FLOT2, FLT1, FLT3LG, FLVCR2, FMNL1, FMNL3, FMR1, FNBP1, FNDC3A, FOSL1, FOSL2, FOXN3, FOXP1, FRAT2, FRMD3, FRMD4B, FRMD6, FRY, FTH1, FTL, FTO, FURIN, FXYD5, FXYD7, FYN, FYTTD1, G0S2, GABARAP, GABBR1, GADD45A, GADD45B, GADD45G, GAL3ST4, GALM, GALNT10, GALNT2, GALNT3, GALR2, GARRE1, GATAD1, GBP1, GBP2, GBP3, GBP4, GBP5, GCA, GCH1, GCHFR, GCNT1, GCNT2, GCNT4, GEN1, GFI1, GIMAP1, GIMAP4, GJB2, GJB6, GLCCI1, GLCE, GLIPR1, GLIPR2, GLMP, GLRX, GMNN, GMPR, GNAI1, GNB4, GNB5, GNG10, GNG4, GNG8, GNGT2, GNLY, GNPTAB, GOLGA8S, GORASP1, GPATCH11, GPBP1, GPC3, GPR132, GPR137B, GPR146, GPR15, GPR155, GPR160, GPR171, GPR174, GPR18, GPR180, GPR19, GPR35, GPR55, GPR87, GPRC5B, GPRIN3, GPX4, GRAMD1A, GRAMD1C, GRAMD2B, GRK3, GRN, GRPEL2, GSAP, GSDMD, GSDME, GSN, GSTA4, GSTT1, GTF3C5, GTPBP1, GUCY1A1, GUCY1B1, GZMA, GZMB, GZMH, GZMK, H1-2, H1-3, H1-4, H2AC18, H2AC19, H2AJ, H3-5, HABP4, HACE1, HAL, HAPLN3, HAUS3, HAVCR1, HAVCR2, HBS1L, HCST, HDAC4, HDAC7, HDC, HDGFL3, HDX, HEATR5A, HELB, HELZ2, HEMGN, HERC5, HERC6, HES4, HES6, HEY1, HHAT, HIF1A, HIP1R, HIVEP1, HLA-B, HLA-DMA, HLA-DMB, HLA-DQA1, HLA-DQB1, HLA-DRA, HLA-DRB5, HLA-F, HM13, HMCES, HMGB2, HMMR, HNF1B, HNRNPA0, HNRNPF, HNRNPH2, HNRNPU, HOMER1, HOMER2, HOPX, HPCAL4, HPDL, HPGD, HPRT1, HPSE, HS1BP3, HS3ST1, HSBP1L1, HSD11B2, HSD3B7, HSH2D, HSPA1B, HSPB1, HTR2B, HVCN1, HYAL2, HYCC1, HYI, ICA1, ICAM1, ICOSLG, ID2, ID3, IDH1, IDH2, IDH3A, IDS, IER3, IFFO2, IFI16, IFI27, IFI30, IFI35, IFI44, IFI44L, IFI6, IFIH1, IFIT1, IFIT2, IFIT3, IFIT5, IFITM1, IFITM2, IFITM3, IFNAR2, IFNG, IFNGR1, IFNGR2, IFT38, IFT57, IGF1R, IGF2R, IGFBP4, IGSF22, IKBKE, IKZF2, IKZF4, IL10, IL12RB2, IL13, IL15RA, IL16, IL17D, IL17RA, IL18R1, IL18RAP, IL1A, IL1R2, IL1RN, IL21, IL23A, IL23R, IL24, IL26, IL27RA, IL2RA, IL3, IL32, IL33R, IL4, IL4I1, IL4R, IL6R, IL6ST, IL7R, IMPDH1, INAFM1, ING2, ING5, INPP4B, INSIG1, INSR, INTS12, IPCEF1, IPPK, IRAG2, IRF1, IRF2, IRF2BP2, IRF4, IRF7, IRF8, IRF9, IRGM, IRGQ, IRS1, IRS2, ISG15, ISG20, ITGA5, ITGA6, ITGAL, ITGB2, ITGB7, ITK, ITM2A, ITM2C, ITPKB, JAK2, JAK3, JAML, KARS1, KBTBD2, KBTBD8, KCNA3, KCNJ15, KCNK15, KCNMB4, KCNN4, KDM4D, KDM5B, KDSR, KIAA0040, KIAA0513, KIAA1671, KICS2, KIFC2, KIT, KL, KLF13, KLF3, KLF5, KLF6, KLF7, KLHL13, KLHL15, KLHL21, KLHL24, KLHL3, KLHL42, KLRC1, KLRG1, KLRK1, KMO, KMT2A, KNL1, KPNB1, KRT2, KRT7, KRT72, KRT73, KYAT1, KYAT3, L3MBTL3, LACTB, LAG3, LAIR1, LAIR2, LAMA2, LAMP3, LANCL1, LAP3, LAPTM5, LAT, LAYN, LBH, LBR, LDHA, LDLRAP1, LFNG, LGALS1, LGALS3BP, LGALS8, LGALS9, LGMN, LIF, LIG1, LIMA1, LIME1, LIMK2, LIMS1, LIMS2, LINS1, LIPA, LITAF, LMCD1, LMLN, LMNB1, LMO2, LMO4, LNPEP, LOC728392, LONRF1, LPAR6, LPCAT2, LPIN1, LPIN2, LPXN, LRATD2, LRRC2, LRRC3, LRRC32, LRRC37B, LRRC8A, LRRN3, LRTM3, LRTOMT, LSP1, LTA, LTB, LY6E, LY86, LY9, LY96, LYPD3, LYRM1, LYSMD2, MACIR, MAD1L1, MAD2L1BP, MAD2L2, MAF, MAGEH1, MANEA, MANSC1, MAP1A, MAP2K1, MAP2K4, MAP2K6, MAP3K12, MAP3K8, MAP4K2, MAP6D1, MAP7, MAP7D1, MAPK3, MARCKSL1, MARF1, MARVELD2, MAST4, MASTL, MAZ, MB21D2, MBNL2, MCCC1, MCL1, MCM10, MCM3, MCOLN2, MCTP1, MCTP2, MCU, MDFIC, ME2, ME3, MED15, MEF2C, MEGF6, MEI1, MEOX1, MEST, METRN, METRNL, METTL1, METTL4, MFSD11, MGAT1, MGAT5, MICA, MICB, MID2, MIDEAS, MIER1, MKI67, MKNK2, MLKL, MLLT11, MMAA, MMD, MMP28, MMRN1, MOAP1, MOB3A, MOB3C, MORC2, MORC3, MOSPD2, MOV10, MPP1, MPP7, MPZL1, MPZL3, MRGBP, MRPL2, MRPS34, MRPS6, MS4A6A, MSANTD4, MSL1, MSMO1, MT1H, MT2A, MTCL3, MTFP1, MTFR2, MTHFD2, MTM1, MTMR2, MVP, MX1, MX2, MXD1, MXD3, MXD4, MXI1, MYADM, MYB, MYC, MYCBP2, MYD88, MYH10, MYO18A, MYO1C, MYO1E, MYO1F, MYO3B, MYO5C, MYOM2, MZB1, MZF1, N4BP1, N4BP2, NAA25, NAB2, NABP1, NADK, NAGA, NAMPT, NANOG, NAP1L2, NAPA, NAPSA, NARF, NBEAL1, NBN, NBPF3, NBPF9, NCALD, NCF1, NCK2, NCKAP1, NCOA2, NCOA3, NCOA7, NCR3, NCR3LG1, NCS1, NDC80, NDFIP2, NDRG1, NDRG2, NDUFA9, NDUFC2-KCTD14, NEBL, NEDD1, NEFH, NEK6, NELL2, NET1, NEURL1, NEXN, NFIA, NFIL3, NFKBIZ, NHEJ1, NHERF1, NHS, NIN, NINJ1, NINJ2, NIPAL1, NISCH, NKD1, NKG7, NKX3-1, NLN, NLRC3, NLRC5, NLRP14, NLRP3, NME4, NMI, NNAT, NOD1, NOG, NOL4L, NOP53, NOTCH1, NPC1, NPHP3, NPTX1, NQO1, NR3C1, NR4A2, NRBP1, NRCAM, NRDC, NRIP1, NRP1, NSUN5, NT5C3A, NTAQ1, NTPCR, NTRK2, NUB1, NUCB1, NUCB2, NUDCD1, NUP160, NUP210, NUP42, NXT2, OAS1, OAS2, OAS3, OASL, OIP5, OLFM2, OPN3, OR52K2, OR52N4, ORAI2, ORAI3, ORC1, OSBPL2, OSBPL3, OSM, OSTF1, OTOF, OXCT1, OXCT2, P2RY10, P2RY14, P2RY8, PABIR3, PABPC1, PACSIN2, PAFAH2, PAG1, PAICS, PALLD, PALM2AKAP2, PALS1, PAM, PANK1, PAOX, PAQR8, PARP10, PARP11, PARP12, PARP14, PARP15, PARP8, PARP9, PASK, PBX3, PBX4, PBXIP1, PCDH9, PCED1A, PCED1B, PCGF5, PCK2, PCLAF, PCSK5, PCYOX1, PDCD4, PDCL, PDE3B, PDE4B, PDE4DIP, PDE5A, PDE7A, PDE7B, PDGFB, PDGFRL, PDK1, PDSS1, PDXP, PEAK1, PECR, PEDS1-UBE2V1, PER1, PEX11A, PFKFB3, PFKL, PFKM, PFKP, PGAP1, PGBD2, PGBD3, PGGHG, PGM2L1, PHC1, PHEX, PHF11, PHF2, PHKA1, PHLDA1, PHLDA2, PHLDB2, PHLPP1, PHOSPHO2-KLHL23, PI4K2B, PIGW, PIGX, PIK3CD, PIK3CG, PIM1, PIM2, PINK1, PINLYP, PIP4K2B, PIP5K1B, PITPNB, PITPNC1, PITRM1, PKD1L3, PKIA, PKIG, PLAC8, PLAG1, PLAUR, PLCL1, PLEC, PLEK, PLEKHA1, PLEKHA2, PLEKHF1, PLEKHG1, PLEKHO1, PLIN2, PLK1, PLLP, PLP2, PLPP1, PLSCR1, PLXDC1, PLXNA3, PLXNC1, PMAIP1, PMCH, PMF1, PML, PNKD, PNPLA8, PNPT1, PODXL2, POFUT4, POGLUT3, POLQ, POLR3G, POLR3H, PORCN, POU2AF1, POU2F2, POU6F1, PPA1, PPFIBP1, PPM1K, PPM1M, PPM1N, PPP1CA, PPP1R13B, PPP1R14B, PPP1R15A, PPP1R2, PPP1R3B, PPP2R1B, PPP2R2A, PPP2R5A, PPP3CA, PRAG1, PRCP, PRDM1, PRDM4, PRDX4, PRDX5, PREX1, PRG4, PRICKLE1, PRKAG2, PRKCA, PRKCB, PRKD2, PRKD3, PRMT2IP, PRMT3, PRNP, PROCR, PROK2, PRPF3, PRPS2, PRR5, PRR7, PRSS23, PSAT1, PSD3, PSEN2, PSMA2, PSMA3, PSMA4, PSMA5, PSMA6, PSMB10, PSMB8, PSMB9, PSMC3IP, PSME1, PSME2, PSTPIP1, PSTPIP2, PTGER2, PTGIR, PTGR3, PTP4A3, PTPN1, PTPN20, PTPN22, PTPN7, PTPN9, PTPRK, PTPRN2, PTPRO, PUM3, PUS3, PUS7, PYCARD, QPCT, QSER1, RAB11A, RAB11FIP4, RAB24, RAB27A, RAB30, RAB33A, RAB34, RAB37, RAB40B, RABEPK, RAD51AP1, RAI14, RAI2, RALB, RAMP1, RAP1GDS1, RAPGEF2, RAPGEF6, RARG, RASA1, RASA3, RASGEF1A, RASGEF1B, RASGRP1, RASGRP3, RASSF2, RASSF3, RASSF4, RBCK1, RBFA, RBKS, RBM11, RBM7, RCAN1, RCAN2, RCN1, RCN2, RCSD1, REG4, REL, RETREG2, REV1, RFC2, RFESD, RFLNB, RGCC, RGL4, RGPD1, RGPD2, RGS1, RGS10, RGS13, RGS14, RGS16, RGS19, RHBDD1, RHBDD2, RHEBL1, RHOF, RHOU, RIGI, RILPL2, RIMKLA, RIMKLB, RIOX2, RIPK1, RIPK2, RLBP1, RLN1, RLN2, RMDN2, RMI2, RNASE6, RND1, RNF115, RNF125, RNF144B, RNF157, RNF166, RNF168, RNF19A, RNF213, RNF44, RNPEPL1, RP2, RPL13A, RPL17-C18orf32, RPL36A-HNRNPH2, RPS6KA2, RPS6KA5, RRAS, RSAD2, RSPH3, RTKN2, RTL8C, RTP4, RUBCNL, RUNX2, RWDD2A, S100A10, S100A11, S100A4, S100A6, S1PR3, SACM1L, SAMD9, SAMD9L, SAMHD1, SAMSN1, SANBR, SASH3, SAT1, SBK1, SBNO2, SCAMP1, SCARB2, SCLT1, SCLY, SCNM1, SCO2, SCPEP1, SCYL3, SDCBP2, SEC14L2, SEC24D, SEC61A2, SECTM1, SELENOI, SELENOM, SELENON, SELL, SEMA4A, SEMA4B, SEMA4C, SERHL2, SERPINB1, SERPINB6, SERPINB9, SERPINE2, SERPING1, SERPINI1, SESN1, SESN3, SGK1, SGTB, SH2D3C, SH2D4A, SH3BGRL3, SH3BP5, SH3KBP1, SH3PXD2A, SH3RF3, SH3TC1, SHFL, SHISA2, SHISA9, SIAH3, SIDT1, SIGIRR, SIMC1, SIPA1, SIRPG, SIT1, SKAP1, SKI, SKP2, SLA2, SLAMF1, SLAMF6, SLAMF7, SLC15A3, SLC16A10, SLC16A14, SLC18B1, SLC1A4, SLC25A12, SLC25A28, SLC25A4, SLC25A42, SLC25A53, SLC26A4, SLC27A2, SLC29A1, SLC2A1, SLC2A3, SLC35C1, SLC35E2B, SLC35E3, SLC35F3, SLC35G2, SLC37A3, SLC38A5, SLC39A4, SLC39A8, SLC40A1, SLC41A2, SLC4A10, SLC5A3, SLC71A1, SLC7A5, SLC9A7, SLCO3A1, SLCO4A1, SLFN11, SLFN12, SLFN13, SLFN5, SMAD3, SMAD7, SMARCD3, SMCHD1, SMCO4, SMG5, SMIM14, SMKR1, SMOX, SMPD1, SNRK, SNTB1, SNTB2, SNX10, SNX11, SNX14, SNX30, SNX6, SNX9, SOBP, SOCS1, SOCS2, SOCS3, SOD2, SORL1, SOS1, SOX4, SP100, SP110, SP140, SP140L, SPAG1, SPAG6, SPATA13, SPATA6L, SPATS2L, SPECC1, SPHK1, SPINT2, SPOCK2, SPON1, SPP1, SPRY1, SPRYD4, SPSB1, SPTBN1, SPTLC2, SPTLC3, SQOR, SRBD1, SRD5A3, SRM, SS18L1, SSBP2, SSBP3, ST3GAL1, ST3GAL6, ST8SIA4, STAG3, STAMBPL1, STAP1, STAP2, STARD10, STARD4, STARD5, STARD9, STAT1, STAT2, STAT3, STAT4, STAT5A, STIMATE, STIMATE-MUSTN1, STING1, STK17B, STK3, STK39, STMN1, STMN3, STOM, STON2, STRBP, STRIP2, STS, STX11, STX12, STX17, SUB1, SUMO3, SUN2, SUPT3H, SUSD4, SUV39H2, SVOPL, SWAP70, SYCP2, SYNE1, SYNE2, SYNE3, SYNGR1, SYNJ2BP-COX16, SYTL1, SYTL3, TAC1, TAF1B, TAF4B, TAF5L, TAF9B, TAGAP, TAGLN2, TAP1, TAP2, TAPBP, TAPBPL, TARBP1, TARP, TARS1, TASL, TBC1D1, TBC1D10C, TBC1D20, TBC1D30, TBC1D8, TBCD, TBKBP1, TBL1X, TBX21, TCAF2, TCEA3, TCEAL9, TCEANC2, TCF20, TCF7, TCP11L2, TDRD7, TEC, TECPR1, TEF, TENM1, TENT5A, TENT5C, TESK2, TESMIN, TET1, TET3, TEX2, TFG, TFPI, TFRC, TGFBR1, THEMIS, THRA, THY1, TIA1, TIFA, TIGIT, TIMD4, TIMP1, TINF2, TIPE1, TIPE2, TIPE3, TIPIN, TJP2, TJP3, TK1, TKTL1, TLE4, TLR1, TLR5, TLR7, TM9SF1, TM9SF2, TMBIM1, TMC8, TMEM107, TMEM120A, TMEM123, TMEM126B, TMEM140, TMEM14A, TMEM154, TMEM160, TMEM185B, TMEM187, TMEM200A, TMEM204, TMEM229B, TMEM256, TMEM263, TMEM45B, TMEM53, TMEM62, TMEM63A, TMEM70, TMEM71, TMEM9, TMOD1, TMSB10, TMX1, TMX2, TNC, TNFAIP1, TNFAIP3, TNFRSF10D, TNFRSF18, TNFRSF1A, TNFRSF1B, TNFRSF4, TNFRSF9, TNFSF10, TNFSF11, TNFSF12, TNFSF13, TNFSF13B, TNFSF15, TNFSF4, TNFSF8, TNIP3, TNRC6B, TNRC6C, TOB1, TOP2A, TOP2B, TOPORS, TOX, TP53, TP53INP1, TP53INP2, TPRG1, TPRG1L, TPST1, TPST2, TRADD, TRAF3IP3, TRAF5, TRAFD1, TRAM1, TRANK1, TRAPPC6A, TREM1, TREML2, TREX1, TRIB2, TRIM14, TRIM21, TRIM22, TRIM25, TRIM26, TRIM34, TRIM38, TRIM44, TRIM5, TRIM52, TRIM8, TRIP13, TRIP6, TSC2, TSC22D1, TSC22D3, TSEN54, TSHZ2, TSPAN33, TSPYL2, TTC21A, TTC38, TTC39B, TTC39C, TTC7B, TTC9, TTK, TTN, TUBA4A, TWSG1, TXK, TYMP, TYMS, U2AF1L4, UBALD2, UBD, UBE2C, UBE2D1, UBE2E2, UBE2F, UBE2J1, UBE2L6, UBL3, UBL4A, UBQLN2, UBTF, UBXN2A, UBXN8, UCHL3, UCP2, UGCG, UGP2, UNC13D, UNC93B1, UNG, USP15, USP18, USP42, UTP4, VAMP1, VAT1, VAV3, VDR, VEGFB, VGLL4, VIM, VIPR1, VPS13D, VSIG1, VSIG4, VSIR, VWA5A, WARS1, WARS2, WASHC4, WDFY1, WDHD1, WDR12, WDR3, WDR37, WDR4, WDR54, WDR64, WEE1, WHAMM, WIPI1, WNT10A, WNT7A, WSB2, WWC1, WWC2, XAF1, XBP1, XCL1, XCL2, XIRP1, XRCC1, XRN1, XRN2, YARS1, YEATS2, YIPF1, YPEL1, YPEL2, YPEL3, YPEL5, ZBED2, ZBP1, ZBTB18, ZBTB32, ZBTB38, ZBTB4, ZC3H6, ZCCHC12, ZCCHC18, ZCCHC2, ZDBF2, ZDHHC7, ZDHHC9, ZER1, ZFP14, ZFP36, ZFP36L2, ZFP69, ZKSCAN3, ZMAT3, ZMPSTE24, ZNF101, ZNF107, ZNF135, ZNF175, ZNF182, ZNF19, ZNF20, ZNF200, ZNF215, ZNF217, ZNF229, ZNF239, ZNF248, ZNF267, ZNF276, ZNF318, ZNF395, ZNF440, ZNF443, ZNF470, ZNF483, ZNF540, ZNF547, ZNF549, ZNF563, ZNF589, ZNF607, ZNF609, ZNF614, ZNF620, ZNF672, ZNF682, ZNF704, ZNF711, ZNF746, ZNF75D, ZNF763, ZNF791, ZNF8, ZNF821, ZNF823, ZNF827, ZNF841, ZNF844, ZNF880, ZNFX1, ZNRF1, ZNRF2, ZSCAN22, ZSWIM5, ZXDC
Column: NIHMS1777806-supplement-Source_Data_Fig__2.xlsx-Figure_2a-Figure_2a

Genes (1691): A1BG, AAMDC, ABCD2, ABCD4, ABCG1, ABHD14A, ABHD4, ABHD5, ABHD6, ABI3, ABTB1, ACO1, ACOT7, ACOT8, ACOT9, ACP2, ACP6, ACSS2, ACTA2, ACTN1, ACTR3, ADA, ADAR, ADCY3, ADCY7, ADD2, ADORA2A, ADRB2, ADTRP, AEN, AFF1, AFF3, AGPAT1, AGPAT2, AHCYL2, AHNAK, AHR, AIDA, AIM2, AIMP2, AK4, AK5, AKAP6, AKAP8L, AKR1C3, AKR7A2, AKTIP, ALAD, ALDH6A1, ALDH7A1, ALDOC, ALPK1, AMIGO1, AMPD2, AMPD3, ANKFY1, ANKMY2, ANKRD39, ANKRD55, ANKZF1, ANO10, ANP32A, ANTKMT, ANXA2, ANXA2R, ANXA6, AOAH, AP1AR, APAF1, APBB1, APBB1IP, APOBEC3F, APOBEC3H, APOL1, APOL2, APOL3, APOL6, APOO, APPL2, AQP3, AREG, ARHGAP11A, ARHGAP12, ARHGAP21, ARHGAP25, ARHGAP30, ARHGAP45, ARHGAP9, ARHGEF18, ARHGEF2, ARHGEF3, ARHGEF39, ARHGEF7, ARID4A, ARID5A, ARID5B, ARK2N, ARL11, ARL13B, ARL2BP, ARL3, ARL6IP5, ARL6IP6, ARRB1, ARRDC2, ASB13, ASB7, ASF1B, ASL, ASNS, ATF3, ATG4D, ATG9B, ATL1, ATM, ATOSB, ATP23, ATP2B4, ATP5IF1, ATP6V0A1, ATP6V0E2, ATP8A2, ATP8B1, ATXN7L1, AVPI1, AZI2, B3GALT4, B4GALT1, B4GALT4, BAG1, BAG3, BAK1, BARD1, BATF, BATF3, BAZ1A, BBS2, BCAS4, BCL11B, BCL2A1, BCL2L11, BCL2L14, BCL3, BCL6, BCL9L, BEX3, BHLHE40, BIN1, BIRC2, BIVM, BLM, BLMH, BLZF1, BMERB1, BNIP1, BNIP3L, BOP1, BPGM, BRCA2, BST2, BTBD3, BTBD8, BTLA, BYSL, BZW2, C10orf88, C12orf57, C12orf75, C16orf54, C1GALT1, C1QBP, C1orf198, C1orf56, C2orf66, C3AR1, C3orf52, C4orf33, C5orf34, C8orf58, C9orf43, CABIN1, CACHD1, CAD, CALCOCO1, CALCOCO2, CALHM2, CAMK1D, CAMK2D, CAMKK1, CAMKK2, CAPG, CARD11, CARD16, CARD19, CARHSP1, CARNS1, CASP1, CASP10, CASP3, CASP4, CASP6, CASP7, CAST, CASTOR1, CAT, CBR3, CBX7, CCDC107, CCDC146, CCDC167, CCDC191, CCDC28B, CCDC57, CCDC69, CCDC77, CCDC85B, CCDC86, CCDC9, CCHCR1, CCL3, CCL3L3, CCL4, CCM2, CCND1, CCND2, CCNL1, CCPG1, CCR7, CCZ1, CCZ1B, CD109, CD164, CD200R1, CD248, CD27, CD274, CD28, CD2AP, CD38, CD3D, CD3G, CD47, CD5, CD52, CD53, CD58, CD68, CD69, CD70, CD79A, CD84, CD9, CDADC1, CDC14B, CDC25B, CDC34, CDC7, CDC73, CDCA7L, CDCP1, CDK17, CDK19, CDK2AP2, CDK5, CDK5R1, CDKL1, CDKN1A, CDKN1B, CDKN2C, CEACAM1, CELF2, CEMIP2, CENPK, CEP162, CEP19, CEP68, CERK, CFL2, CH25H, CHD7, CHI3L2, CHML, CHMP5, CHMP7, CHRNA5, CHRNB1, CHST12, CHST5, CHSY1, CHURC1-FNTB, CIDEB, CIMAP1B, CISD3, CISH, CKAP4, CKLF, CLDN12, CLEC2B, CLIC1, CLIC3, CLMB, CLPP, CMPK2, CMTM7, CMTM8, CMTR1, CNDP2, CNN2, CNP, CNPY4, COA6, COG1, COPRS, CORO1B, COTL1, COXFA4L3, CPNE2, CR2, CREBL2, CREBRF, CRIP1, CRIP2, CRTAM, CRYZ, CSF1, CSGALNACT1, CSTF2T, CTBS, CTDSP1, CTDSP2, CTLA4, CTPS1, CTPS2, CTSD, CTSF, CTSH, CTSS, CXCL10, CXCL11, CXCR3, CXorf65, CYBC1, CYCS, CYLD, CYP2J2, CYREN, CYTH4, CYTIP, DAGLB, DALRD3, DAPP1, DBF4B, DBP, DCLRE1A, DCTPP1, DCUN1D3, DCUN1D5, DDAH2, DDB2, DDIT4, DDRGK1, DDX10, DDX11, DDX21, DDX3X, DDX60, DDX60L, DEGS1, DENND10, DENND1B, DENND1C, DENND4A, DENND5A, DEPDC7, DERA, DERL1, DESI1, DGCR6, DGLUCY, DHRS1, DHRS13, DHRS3, DHRS7, DHX58, DIXDC1, DLL1, DMAC2L, DNAJA1, DNASE2, DNPEP, DNPH1, DOCK10, DORIP1, DPAGT1, DPEP2, DPEP3, DPM2, DPP4, DPYSL2, DRAM1, DRAP1, DRC2, DRC4, DRC9, DSC1, DTNBP1, DTX3L, DUSP1, DUSP2, DUSP5, DUSP6, DYNLT1, EBNA1BP2, ECE1, ECH1, ECI2, ECRG4, EDEM2, EEIG1, EFNA1, EHD1, EHD4, EHHADH, EIF2AK2, EIF2AK4, EIF2S2, EIF4A1, EIF4EBP1, ELAPOR1, ELF4, ELK4, ELL3, ELMO2, ELOVL5, EMC2, EMP1, EMP3, ENDOD1, ENO1, ENO2, ENPP2, ENTHD1, ENTPD1, EOLA2, EPHA1, EPHX2, EPOP, EPS8, EPSTI1, ERAP2, ERCC6, ERGIC1, ERP27, ESYT1, ETHE1, ETS2, ETV6, ETV7, EXD2, F5, FAAH2, FABP5, FAM110A, FAM184A, FAM185A, FAM217B, FAM241A, FAM50B, FAM78A, FAM89A, FAM89B, FAM8A1, FAR2, FARSB, FAS, FASLG, FBP1, FBXO32, FBXO6, FBXW8, FCER1G, FCGR3A, FCGRT, FCHSD2, FCMR, FEM1C, FERMT3, FERRY3, FGD3, FGD6, FGFBP2, FGFR1OP2, FHL3, FKBP11, FLI1, FLNA, FLNB, FLOT1, FLOT2, FLVCR2, FMC1-LUC7L2, FMNL1, FMR1, FNDC3A, FNIP1, FOCAD, FOSL1, FPGT, FRMD3, FRMD4B, FRMD6, FURIN, FXYD2, FXYD5, FXYD7, FZD3, FZD6, GADD45B, GADD45G, GAL3ST4, GALK1, GALM, GALNT2, GBP1, GBP2, GBP3, GBP4, GBP5, GCA, GCH1, GCHFR, GCNA, GCNT1, GDPGP1, GFI1, GIMAP4, GIMAP6, GINS1, GJB6, GLB1, GLIPR1, GLRX, GMPR, GNB4, GNB5, GNG10, GNG4, GNL1, GPATCH11, GPATCH4, GPBP1, GPR137B, GPR146, GPR155, GPR160, GPR171, GPR18, GPR180, GPR183, GPR35, GPRASP3, GPRIN3, GPX4, GRAMD1A, GRAMD2B, GRAP, GRK6, GRPEL1, GRPEL2, GSDMB, GSDMD, GSE1, GSTM2, GTPBP1, GTPBP2, GUCD1, GZMB, GZMH, GZMK, H2AC18, H2AC19, H2BC21, H3-5, HABP4, HAGHL, HAPLN3, HAVCR2, HDAC11, HDAC5, HDX, HELB, HELZ2, HEMGN, HERC3, HERC5, HERC6, HEXD, HIF1A, HIPK3, HIVEP1, HK2, HLA-DMA, HLA-DPB1, HLTF, HM13, HMGB2, HMGN3, HMGN5, HNRNPF, HNRNPH2, HOPX, HPCAL4, HPGD, HRH2, HSBP1L1, HSD17B11, HSH2D, HSP90AB1, HSPA1B, HVCN1, HYCC1, HYPK, ICAM1, ICOS, ICOSLG, ID2, ID3, IDE, IDH1, IDH2, IDH3A, IDI1, IDS, IER3, IER5, IFFO2, IFI16, IFI27, IFI30, IFI35, IFI44, IFI44L, IFI6, IFIH1, IFIT1, IFIT2, IFIT3, IFIT5, IFITM1, IFITM2, IFITM3, IFNAR2, IFNG, IFNGR2, IFRD2, IFT172, IFT80, IFT88, IGF1, IGFBP4, IGFBP6, IGFLR1, IGIP, IKBKE, IKZF1, IL10RB, IL12RB2, IL15, IL15RA, IL16, IL17RA, IL18R1, IL18RAP, IL1RAP, IL23A, IL27RA, IL2RA, IL2RB, IL4R, IL6ST, ILK, ING1, ING4, INKA1, INPP4B, INPP5B, IPCEF1, IPO4, IPPK, IRAG2, IRF1, IRF2, IRF4, IRF7, IRF8, IRF9, IRS1, ISG15, ISG20, ISOC2, ITGA5, ITGA6, ITGAL, ITGB2, ITGB7, ITK, ITM2A, ITM2C, ITPK1, ITPKB, ITSN1, JAK2, JAKMIP1, JAM3, JAML, KARS1, KBTBD2, KBTBD3, KBTBD8, KCNA3, KCNJ13, KCNN4, KCTD12, KDM4D, KDM7A, KDM8, KDSR, KIAA0040, KIAA1671, KICS2, KIF27, KIF5C, KIFBP, KIT, KLF10, KLF11, KLF13, KLF3, KLF5, KLF7, KLHL15, KLHL18, KLHL24, KLHL3, KLHL8, KLRC4, KLRC4-KLRK1, KLRG1, KPNB1, KRT73, KYAT1, L3HYPDH, L3MBTL3, LACTB, LAG3, LAIR1, LAIR2, LAMP3, LAP3, LAPTM5, LARP1, LASP1, LAT, LBH, LCK, LCP2, LDLRAD4, LDLRAP1, LDOC1, LEKR1, LFNG, LGALS1, LGALS3BP, LGALS8, LGALS9, LGMN, LIME1, LIMK1, LIMS2, LINS1, LIPA, LIPC, LITAF, LLGL2, LMBR1, LMNB2, LMO4, LNPEP, LOC728392, LPAR2, LPAR5, LPAR6, LPCAT4, LPIN2, LRATD2, LRP8, LRRC23, LRRC3, LRRC8A, LRRC8D, LSP1, LTA, LTB, LXN, LY6E, LY6G5C, LY86, LY9, LY96, LYAR, LYPD3, LYRM4, LYRM9, LYSMD2, MAD1L1, MAD2L2, MAFF, MAGEF1, MAGOHB, MAN1A1, MANBA, MAP2K3, MAP3K2, MAP3K20, MAP3K5, MAP3K6, MAP3K8, MAP4K1, MAP4K2, MAP7, MAP7D1, MAST4, MASTL, MAT2A, MB21D2, MBNL2, MCL1, MCOLN2, ME2, MEI1, MEPCE, METTL1, MFNG, MFSD11, MGAT5, MGST3, MICB, MID1IP1, MIEF1, MIER1, MIMS2, MKNK2, MLKL, MLLT1, MLLT11, MLLT6, MMD, MOB3A, MORC3, MOV10, MPP7, MPPE1, MPST, MRPS6, MRTFA, MSANTD3, MSANTD3-TMEFF1, MSL3, MT1F, MT2A, MTCL3, MTHFD1L, MTHFD2, MTNAP1, MX1, MX2, MXRA7, MXRA8, MYB, MYC, MYD88, MYH10, MYO1B, MYO1G, MYO5C, MZB1, N4BP1, N4BP2, N4BP3, NAA25, NAALADL1, NABP1, NADK, NADSYN1, NAMPT, NANS, NAP1L3, NAPA, NARF, NBPF1, NCF1, NCK2, NCOA3, NCOA7, NDC80, NDRG3, NDUFA9, NEK8, NELL2, NET1, NEXN, NFE2L2, NFE2L3, NFIL3, NFIX, NFKBIE, NFKBIZ, NINJ1, NKG7, NKX3-1, NLN, NLRC3, NLRP1, NLRP3, NME1, NME1-NME2, NME2, NME3, NME4, NMI, NMT2, NOG, NOL4L, NOL6, NOLC1, NOP16, NOPCHAP1, NOTCH1, NPEPL1, NQO1, NR4A2, NRBP1, NRCAM, NSD3, NSF, NSG1, NT5C3A, NT5DC3, NTAQ1, NUB1, NUCB1, NUDCD1, NUDT16L1, NUP107, NUS1, NXT2, OAS1, OAS2, OAS3, OASL, OGA, OGFOD3, OGFR, OLFM2, OPN3, OR52N4, ORAI2, ORAI3, OSBPL1A, OSCP1, OSM, OVGP1, OXR1, OXSR1, P2RY8, P4HA1, P4HTM, PABIR3, PACSIN2, PAFAH2, PAICS, PALB2, PALM2AKAP2, PAM16, PANX1, PARD6A, PARP10, PARP11, PARP12, PARP14, PARP15, PARP8, PARP9, PASK, PBX4, PBXIP1, PCED1B, PCGF5, PCK2, PCYOX1, PDCD4, PDCL, PDE4B, PDE4DIP, PDE7A, PDE9A, PDF, PDGFRL, PDK1, PDK2, PDLIM7, PDXP, PECAM1, PEMT, PFKP, PGAM5, PGAP1, PGLYRP2, PGM2L1, PGS1, PHACTR2, PHF10, PHF11, PHF21A, PHF23, PHGDH, PHLDB2, PHPT1, PI4K2B, PIGK, PIGS, PIGV, PIGW, PIK3AP1, PIK3IP1, PIK3R5, PIM1, PIM2, PINX1, PIP4K2A, PIP4P2, PITPNB, PIWIL4, PJA2, PKIA, PKIG, PLAC8, PLAG1, PLAUR, PLBD1, PLCD1, PLD6, PLEC, PLEK, PLEKHA2, PLEKHB1, PLEKHF1, PLEKHH2, PLEKHO1, PLLP, PLP2, PLPP1, PLPP6, PLSCR1, PLXDC1, PMAIP1, PMF1, PML, PNKD, PNO1, PNPLA8, PNPT1, POFUT3, POLR1A, POLR3A, POLR3G, POLR3H, POU2F2, PPA1, PPFIBP1, PPM1K, PPM1M, PPP1CA, PPP1R14B, PPP1R18, PPP1R3B, PPP2R1B, PPP2R2A, PPT2, PRCP, PRDM1, PRDX4, PRF1, PRG4, PRKACB, PRKAG2, PRKAR2B, PRKCB, PRKCI, PRKD2, PRKX, PRMT3, PRNP, PROCR, PRPS2, PRR5, PRR5L, PRR7, PRRC2B, PRXL2B, PSAT1, PSEN2, PSMA2, PSMA3, PSMA4, PSMA5, PSMA6, PSMB10, PSMB8, PSMB9, PSME1, PSME2, PSTPIP1, PTDSS2, PTGER2, PTGER4, PTGR3, PTMS, PTPN1, PTPN12, PTRH2, PUM3, PUS3, PUS7, PWWP2B, PXYLP1, PYCARD, PYCR3, PYGB, QKI, RAB11A, RAB20, RAB24, RAB27A, RAB31, RAB33A, RAB36, RAB37, RAD51AP1, RAD54B, RALB, RAPGEF6, RARA, RARG, RASA1, RASGEF1B, RASGRP1, RASGRP2, RASGRP3, RASSF2, RASSF3, RASSF7, RBCK1, RBL1, RBL2, RBM11, RBM38, RBM7, RC3H2, RCCD1, RCL1, RCN1, RCSD1, RDH14, REG4, RETREG2, RFLNB, RGCC, RGL1, RGL4, RGS1, RGS10, RGS14, RGS19, RGS2, RHBDD1, RHEBL1, RHOF, RHOG, RIGI, RILPL2, RIN3, RIPK1, RIPK2, RLN2, RMDN2, RMI2, RNASEH2B, RNF113A, RNF125, RNF130, RNF144A, RNF144B, RNF149, RNF157, RNF166, RNF213, RP2, RPF2, RPL17-C18orf32, RPL36A-HNRNPH2, RPS6KA1, RPS6KA5, RRAS, RRAS2, RRM2B, RSAD2, RTL10, RTL8A, RTL8C, RTN4R, RTP4, RWDD2A, S100A10, S100A11, S100A4, S100A6, S1PR1, S1PR4, SACS, SAMD9, SAMD9L, SAMHD1, SASH3, SAT1, SBK1, SBNO2, SCARB2, SCLT1, SCO2, SCPEP1, SCRN1, SCYL3, SEC14L2, SELENOI, SELENOM, SELL, SELPLG, SEPHS2, SERPINB1, SERPINB6, SERPINB9, SERPINE2, SERPINF1, SERTAD2, SESN1, SESN2, SESN3, SFXN3, SFXN4, SGK1, SH2D1A, SH2D3C, SH2D4A, SH3BGRL2, SH3BGRL3, SH3BP5, SH3KBP1, SHFL, SHISA5, SIDT1, SIGIRR, SIK2, SIPA1, SIRPG, SIT1, SKAP1, SLA2, SLAMF6, SLAMF8, SLC16A1, SLC16A10, SLC18B1, SLC1A5, SLC25A12, SLC25A13, SLC25A28, SLC25A33, SLC25A43, SLC25A53, SLC2A13, SLC2A3, SLC35A5, SLC35D2, SLC37A1, SLC38A5, SLC38A9, SLC39A13, SLC39A14, SLC3A2, SLC40A1, SLC46A3, SLC5A3, SLC71A1, SLC7A1, SLC7A11, SLC7A8, SLC9B2, SLCO3A1, SLFN11, SLFN13, SLFN5, SMAD1, SMAD7, SMCHD1, SMIM14, SMKR1, SMPD1, SMURF2, SMYD2, SMYD4, SNED1, SNRPF, SNTB1, SNTB2, SNX10, SNX30, SNX6, SOBP, SOCS1, SOCS2, SOCS3, SOD2, SORBS3, SORD, SORL1, SOX12, SOX8, SP100, SP110, SP140, SP140L, SPAG5, SPATA6, SPATA7, SPATC1L, SPATS2L, SPHK1, SPIC, SPICE1, SPINK2, SPINT1, SPOCK2, SPRY1, SPRYD4, SPSB1, SPTBN1, SPTLC2, SQOR, SRM, SS18, SSBP2, SSBP3, ST3GAL5, ST3GAL6, ST6GALNAC6, ST7L, STAG3, STAMBPL1, STAP1, STAP2, STARD10, STAT1, STAT2, STAT3, STAT4, STIMATE, STIMATE-MUSTN1, STING1, STK10, STK17B, STK3, STK38, STK39, STMN1, STOM, STX10, STX11, STX12, STX17, STX6, STXBP1, SUMF1, SUN2, SUPT3H, SWAP70, SYNCRIP, SYNE1, SYNE2, SYNGR1, SYNJ2, SYTL1, SYTL2, SYTL3, TADA3, TAF4B, TAF5L, TAP1, TAP2, TAPBP, TARBP1, TARP, TARS1, TARS3, TASL, TBC1D1, TBC1D10A, TBC1D10C, TBL1X, TBX21, TBXA2R, TC2N, TCAF2, TCAIM, TCEA3, TCF7, TCP11L2, TDRD7, TDRKH, TEC, TECPR1, TENT5A, TENT5C, TET1, TFCP2, TFRC, TGFBR1, THAP8, THAP9, THEM4, THEMIS, THEMIS2, THRA, TIAM1, TIFA, TIMM44, TIMP1, TINF2, TIPE1, TIPE2, TIPIN, TKTL1, TLR1, TLR7, TM7SF2, TM7SF3, TMA16, TMBIM1, TMC6, TMC8, TMEM107, TMEM120A, TMEM123, TMEM126B, TMEM140, TMEM14A, TMEM14C, TMEM154, TMEM169, TMEM185B, TMEM187, TMEM204, TMEM223, TMEM229B, TMEM243, TMEM25, TMEM263, TMEM62, TMEM63A, TMEM67, TMEM70, TMEM71, TMEM9, TMIGD2, TMLHE, TMX1, TMX4, TNF, TNFAIP3, TNFAIP8L2-SCNM1, TNFRSF10A, TNFRSF10D, TNFRSF1A, TNFSF10, TNFSF12, TNFSF13, TNFSF13B, TNFSF4, TNFSF8, TNFSF9, TNIP3, TNK2, TOB1, TOB2, TOP1, TOP2B, TP53INP1, TP53INP2, TPM1, TPM4, TPP1, TPST1, TPST2, TRADD, TRAF2, TRAF3, TRAF3IP2, TRAF3IP3, TRAFD1, TRAK2, TRANK1, TREML2, TREX1, TRIB3, TRIM14, TRIM21, TRIM22, TRIM24, TRIM25, TRIM26, TRIM34, TRIM35, TRIM38, TRIM39, TRIM5, TRIM56, TRIM8, TRPM2, TSC2, TSC22D3, TSEN54, TSHZ1, TSLIG3C, TSPAN13, TSPAN14, TSPAN33, TTC3, TTC38, TTC39B, TTC7B, TTC9, TTK, TTLL1, TUBA1A, TUBA1C, TUBA4A, TXK, TXN, TYMP, UBALD2, UBASH3A, UBASH3B, UBE2E2, UBE2L6, UBE2W, UBL4A, UBN2, UBQLN2, UBTF, UBXN2A, UBXN8, UCHL3, UCP2, UCP3, UGCG, UGP2, ULK4, UNC119, UNC119B, UNC13D, UNC93B1, UPP1, URB2, USP15, USP18, USP6NL, UTRN, VAMP1, VAT1, VCAM1, VIM, VIPR1, VMA22, VNN2, VPS16, VPS26C, VSIG1, VSIR, WARS1, WASF2, WDFY2, WDR12, WDR4, WDR43, WDR54, WDR64, WDR74, WIPF1, WIPI1, WSB2, XAF1, XBP1, XPR1, XRN1, XRN2, XXYLT1, XYLT1, YARS1, YEATS2, YPEL2, YPEL3, YRDC, ZBED11, ZBP1, ZBTB1, ZBTB18, ZBTB25, ZBTB3, ZBTB32, ZBTB38, ZBTB4, ZBTB40, ZBTB6, ZC3H12A, ZC3HAV1, ZCCHC12, ZCCHC14, ZCCHC18, ZCCHC2, ZDBF2, ZFP36L2, ZFP37, ZFTRAF1, ZFYVE21, ZFYVE26, ZMYND19, ZNF107, ZNF135, ZNF17, ZNF200, ZNF215, ZNF217, ZNF223, ZNF225, ZNF248, ZNF254, ZNF257, ZNF267, ZNF273, ZNF284, ZNF30, ZNF318, ZNF418, ZNF441, ZNF442, ZNF443, ZNF449, ZNF540, ZNF563, ZNF594, ZNF620, ZNF627, ZNF630, ZNF664, ZNF665, ZNF672, ZNF682, ZNF709, ZNF75D, ZNF786, ZNF792, ZNF799, ZNF821, ZNF850, ZNF93, ZNFX1, ZNG1E, ZNRF1, ZNRF2, ZSCAN16, ZSCAN18
Column: NIHMS1777806-supplement-Source_Data_Fig__2.xlsx-Figure_2a-Unnamed_10

Paper: PMC8989655 (part 1 of 3)
